Paper: PMC13796989
Gene lists read by software from the paper's tables and supplementary files (Rummagene). Names were converted to human gene symbols, whatever the organism studied; row order is not kept.

Column: mmc1.docx-0-Biallellic_pathogenic_variants
Genes (20): CCDC39 CCDC40 CCNO CFAP300 DNAAF1 DNAAF11 DNAAF19 DNAAF3 DNAAF5 DNAH1 DNAH11 DNAH5 DNAI1 DRC2 HYDIN ODAD1 ODAD2 ODAD3 OFD1 RSPH4A

Column: mmc1.docx-0-Single_pathogenic_variant
Genes (6): DNAAF2 DNAAF6 DNAH11 DNAH5 DNAI1 ODAD2
